Paper: PMC8745613
Source: Rummagene, which extracts columns of genes from supplementary tables. Genes are given as human symbols even where the study used another organism, and not in the table's order.

Column: ijms-23-00223.nxml--Antibody_Target
Caption: and KLRG1 positive (mainly natural killer cells; all antibodies and retrievals are listed in **Table 1**)  Primary antibodies used, including retrievals. Abbreviations: RTU: Ready to use, HPC: high pressure cooking at 120 °C in citric buffer pH6ADA2 (=CECR1)Bcl6CD163CD68CD8FoxP3KLRG1LAMP1 (=CD107a)PAX5PD-1RBPJ
Genes (6): CD163, CD68, CD8A, KLRG1, PAX5, RBPJ
